Gene lists read by software from the paper's tables and supplementary files (Rummagene). Names were converted to human gene symbols, whatever the organism studied; row order is not kept.

Genes (14): FAM53A FGFR3 GABPB1 HDC RASGRP1 SLBP SLC27A2 SPPL2A SPRED1 TACC3 TMEM129 TRPM7 TSLIG3B USP8
Column: v1.xml-Table_3-Proposed_gene

Genes (9): CCND1 CDK4 CDKN1A CDKN2A KIT MYC PTEN RBM45 TP53
Column: v1.xml-Table_4-Genes

Paper: PMC5462112
